Paper: PMC10070989
Source: Rummagene, which extracts columns of genes from supplementary tables. Genes are given as human symbols even where the study used another organism, and not in the table's order.

Column: Data_Sheet_2.xlsx-PROTEIN_Data-Unnamed_1
Caption: time point from the same individual subject to effectively correct for inter-individual variations (28) (**Supplementary Data Sheet 2**)  Click here for additional data file
Genes (427): A1BG, A2M, ABI3BP, ACE, ACTB, ACTBL2, ACTN1, ACTN4, ACTR2, ACTR3, ADA2, ADAMTS13, ADGRF5, ADGRG6, ADIPOQ, AFM, AGT, AHSG, ALB, ALCAM, ALDOA, ALDOB, ALDOC, AMBP, ANG, ANGPTL3, ANPEP, ANXA5, APCS, APMAP, APOA1, APOA2, APOA4, APOB, APOC1, APOC2, APOC3, APOC4, APOD, APOE, APOF, APOH, APOL1, APOM, APP, ARF5, ARG1, ARHGDIB, ARPC1B, ARPC4, ARPC5, ART3, ATRN, AZGP1, B2M, B3GNT2, B4GAT1, BCHE, BLMH, BTD, C1QA, C1QB, C1QC, C1R, C1RL, C1S, C1orf56, C2, C3, C4A, C4B, C4BPA, C4BPB, C5, C6, C7, C8A, C8B, C8G, C9, CA1, CA2, CACNA2D1, CALD1, CALR, CAP1, CAPZA1, CASP14, CAT, CAVIN2, CCDC33, CCL14, CD109, CD14, CD163, CD226, CD44, CD5L, CD84, CD93, CDH1, CDH13, CDH5, CDH6, CETP, CFB, CFD, CFH, CFHR1, CFHR2, CFHR4, CFHR5, CFI, CFL1, CFP, CHL1, CLEC3B, CLSTN1, CLTC, CLU, CNDP1, CNTN1, CNTN3, CNTN4, COL18A1, COL1A1, COL6A1, COL6A3, COLEC11, COMP, CORO1A, CP, CPB2, CPN1, CPN2, CPQ, CRISP3, CRTAC1, CST3, CST6, CTBS, CTSB, CTSD, CTSH, CTSZ, CTTN, DBH, DPP4, DSC1, DSG1, DSG2, DSP, ECM1, EFEMP1, EGFR, ENG, ENO1, ENPP2, ERAP1, ERAP2, F10, F11, F12, F13A1, F13B, F2, F5, F7, F8, F9, FABP1, FABP5, FAH, FAM3C, FBLN1, FBN1, FCGBP, FCGR3A, FCN2, FCN3, FCRL5, FERMT3, FETUB, FGA, FGB, FGFR1, FGG, FGL1, FLNA, FLT4, FN1, FRMPD1, FSTL1, FUCA1, FUCA2, GAPDH, GC, GDI2, GGCT, GGH, GM2A, GNPTG, GOLM1, GP1BA, GP5, GPLD1, GPX3, GSN, GSR, GSS, GSTO1, H1-0, H6PD, HABP2, HBA1, HBB, HEG1, HGFAC, HLA-B, HP, HPR, HPX, HRG, HSP90AA1, HSP90B1, HSPA5, HSPA8, HSPG2, HYOU1, ICAM3, IGF2, IGF2R, IGFALS, IGFBP1, IGFBP2, IGFBP3, IGFBP4, IGFBP7, IGLL1, IGLL5, IL1R2, IL1RAP, IL6ST, ITGA2B, ITGB1, ITIH1, ITIH2, ITIH3, ITIH4, JAML, JCHAIN, KIT, KLKB1, KNG1, KPRP, KRT1, KRT10, KRT14, KRT2, KRT5, KRT6A, KRT71, KRT77, KRT78, KRT9, L1CAM, LAMB1, LBP, LCAT, LCN1, LCN2, LCP1, LDHA, LDHB, LGALS3BP, LOC102724971, LPA, LRG1, LRP1, LTA4H, LTF, LUM, LYVE1, LYZ, MAN1A1, MAN2A1, MAPRE1, MAPRE2, MASP1, MASP2, MBL2, MCAM, MEGF8, MERTK, MET, MINPP1, MMP2, MMRN1, MRC1, MSN, MST1, MYH9, MYOC, NAGLU, NCAM1, NCAM2, NEO1, NID1, NPC2, NRP1, OLFM1, ORM1, ORM2, P4HB, PAM, PCDH18, PCOLCE, PCYOX1, PDIA3, PDIA6, PDLIM1, PEPD, PGK1, PGLYRP2, PI16, PKM, PLA2G7, PLG, PLTP, PLXNB1, PLXNB2, PNP, PON1, PON3, POSTN, PPARD, PPIA, PPIB, PRDX1, PRDX2, PRG2, PRG4, PRKCSH, PROC, PROCR, PROS1, PROZ, PRSS3, PSMA5, PSMB1, PTGDS, PTPRB, PTPRF, PTPRJ, PTPRS, PVR, PZP, QSOX1, RAP1B, RARRES2, RBP4, RELN, RNH1, ROBO4, RSU1, S100A7, S100A8, S100A9, SAA1, SAA4, SBSN, SELENBP1, SELENOP, SELL, SEMA4B, SERPINA1, SERPINA10, SERPINA3, SERPINA4, SERPINA5, SERPINA6, SERPINA7, SERPINB1, SERPINB12, SERPINB3, SERPINC1, SERPIND1, SERPINF1, SERPINF2, SERPING1, SHBG, SOD2, SOD3, SPARC, SPARCL1, SPP2, ST3GAL6, TAGLN2, TF, TFRC, TGFBI, TGM3, THBS1, THBS4, TKT, TLN1, TLN2, TNC, TNXB, TPI1, TPM3, TPM4, TTR, UMOD, VASN, VASP, VCAM1, VCL, VCP, VNN1, VSIG4, VTN, VWF, WDR1, YWHAE, YWHAZ, ZYX
